Paper: PMC8727956
Gene lists read by software from the paper's tables and supplementary files (Rummagene). Names were converted to human gene symbols, whatever the organism studied; row order is not kept.

Column: FEB4-12-270.nxml--Gene_name
Caption: DPSCs and PLDSCs were seeded in a six‐well plate at a density of **1**  Primers used in the qRT‐PCRVEGFReverseRUNX2GDNFIDOHLA‐GHGFICAM‐1ACTBDSPPALP
Genes (7): GDNF, VEGFA, DSPP, ACTB, HGF, RUNX2, IDO1
